Paper: PMC9753689
Source: Rummagene, which extracts columns of genes from supplementary tables. Genes are given as human symbols even where the study used another organism, and not in the table's order.

Column: Table_1.xlsx-mirwalk_analysis-gene_target
Caption: differentially regulated protein-coding genes were chosen on the basis of a literature review ( **Supplementary Table 1**)  List of 22 protein-coding genes used for the selection of 10 miRNA panel  Click here for additional data file
Genes (22): CARHSP1, CDYL2, CEP43, DCTN5, FBXO25, FBXO32, FLRT2, GAN, GRIN2A, HEBP2, ITPK1, KCNK10, MAPKAPK5, MBOAT2, MYLK3, NME9, NOPCHAP1, NTRK3, OPN3, SLC8A1, SYNCRIP, TFCP2L1

Column: fonc-12-1072579.nxml--validated_target
Caption: of Fold Change<-1.5 and Pearson’s correlation coefficient higher than 0.3 in absolute value ( **Table 2**)  miR-21-5p, miR-93-5p, and miR-155-5p validated targets, expression levels and OS/DFS significanceABCB1CCNG2CLOCKFCHO2GRID2IPGTF2IRD2KAT2BKLBPELI1PHACTR2RAB11FIP1RMND5BSASH1SESN1TLR4
Genes (15): ABCB1, CCNG2, CLOCK, FCHO2, GRID2IP, GTF2IRD2, KAT2B, KLB, PELI1, PHACTR2, RAB11FIP1, RMND5B, SASH1, SESN1, TLR4
